Source: Rummagene, which extracts columns of genes from supplementary tables. Genes are given as human symbols even where the study used another organism, and not in the table's order.

Genes (2479): A2ML1, A4GALT, AADAT, AAK1, ABCA1, ABCA12, ABCA2, ABCC2, ABCC4, ABCC8, ABHD15, ABHD16B, ABHD17A, ABHD2, ABLIM3, ABR, ABTB1, ACAT2, ACER3, ACKR3, ACOT11, ACOT2, ACP3, ACP4, ACRBP, ACSL1, ACSL6, ACTA2, ACTL10, ACTN1, ACTN4, ACTR1B, ACTR3B, ACTRT3, ACVR2A, ADAM10, ADAM22, ADAM7, ADAMTS1, ADAMTS13, ADAMTS17, ADAMTS7, ADAMTSL4, ADAMTSL5, ADAP1, ADAT3, ADCK1, ADCK2, ADCY1, ADCY10, ADCY5, ADCY7, ADCY9, ADD3, ADGRG6, ADORA2A, ADORA2B, ADRA2A, ADRB1, ADRB2, AEBP2, AFAP1, AFP, AGO2, AGO4, AGPAT4, AGRN, AHDC1, AHRR, AHSA1, AIDA, AIP, AK2, AKAP5, AKAP6, AKAP8L, AKAP9, AKNA, AKTIP, ALB, ALDH16A1, ALDH3B2, ALOX12, ALOX15, ALOXE3, ALPK1, ALS2CL, AMD1, AMH, AMIGO1, AMIGO3, AMY2B, AMZ2, ANAPC2, ANG, ANGPT2, ANK1, ANK2, ANK3, ANKMY1, ANKRD13A, ANKRD16, ANKRD18A, ANKRD28, ANKRD46, ANKRD54, ANKRD6, ANKRD9, ANKS1A, ANKS6, ANLN, ANO7, ANPEP, ANTKMT, ANTXR1, ANTXR2, ANXA1, AOC2, AOC3, AOPEP, AOX1, AP2A1, AP4S1, AP5B1, AP5S1, AP5Z1, APBA2, APBB2, APLN, APLP2, APOBEC3B, APOD, APOLD1, APP, AQP1, AQP3, AR, ARAP2, ARG2, ARHGAP10, ARHGAP11A, ARHGAP11B, ARHGAP27, ARHGAP28, ARHGAP29, ARHGAP30, ARHGAP31, ARHGAP4, ARHGAP6, ARHGEF11, ARHGEF25, ARHGEF26, ARHGEF28, ARHGEF37, ARHGEF39, ARHGEF4, ARID2, ARID3A, ARID5B, ARL15, ARL4C, ARL4D, ARL6IP1, ARMCX6, ARPC1B, ARRDC1, ARSB, ARSG, ARTN, ARVCF, ASAP2, ASB13, ASB16, ASCC1, ASF1B, ASIC3, ASS1, ASTL, ATAD2, ATAD3C, ATF3, ATG2A, ATG3, ATP13A2, ATP2C1, ATP4B, ATP6AP1, ATP6V0A2, ATP6V0C, ATP6V1G2, ATP8B2, ATXN10, ATXN3, ATXN7L2, AUNIP, AURKA, AURKB, AURKC, AVEN, AVIL, AVL9, AXIN2, AZGP1, B3GAT3, B3GLCT, B4GALNT1, B4GALNT4, BABAM2, BAG3, BAHCC1, BAIAP2L2, BAMBI, BANK1, BARD1, BASP1, BBC3, BBS12, BBS4, BCKDHB, BCL2L12, BCL2L14, BCL3, BCOR, BCORL1, BDH1, BDKRB2, BDP1, BEND4, BICD1, BICDL1, BIN1, BIN3, BIRC5, BLOC1S3, BLOC1S4, BLOC1S6, BLTP1, BMAL1, BMAL2, BMERB1, BMP8A, BMPR1A, BMPR1B, BMX, BNIP1, BNIPL, BOLA1, BORA, BORCS6, BPHL, BRCA1, BRD1, BRD2, BRI3BP, BRIP1, BROX, BRWD1, BSCL2, BSN, BST2, BTBD19, BTD, BTLA, BTN3A1, BUB1, BUB1B, BZW1, C14orf132, C17orf58, C19orf18, C1QTNF3, C1R, C1S, C1orf159, C1orf198, C2, C20orf204, C21orf58, C2orf76, C5AR1, C5orf34, C8orf58, C8orf82, C9orf40, C9orf43, CA11, CA12, CA14, CAB39, CAB39L, CABLES2, CABP4, CACNA1D, CACNA2D2, CACYBP, CADM2, CADM4, CALD1, CAMK2B, CAMK2D, CAMK2N1, CAMKK2, CAMSAP2, CAPN5, CAPRIN2, CARD19, CARD9, CASP10, CASZ1, CATSPER2, CATSPERB, CBL, CBLN3, CBS, CBX4, CBX5, CBX8, CC2D2A, CCDC102A, CCDC116, CCDC120, CCDC121, CCDC127, CCDC13, CCDC134, CCDC146, CCDC148, CCDC149, CCDC159, CCDC40, CCDC71, CCDC71L, CCDC85B, CCDC85C, CCDC86, CCDC88A, CCDC88B, CCDC92, CCM2, CCNA2, CCNB1, CCNB2, CCNE2, CCNG1, CCNG2, CCNH, CCNP, CCNQ, CCT3, CCT4, CCT6A, CD55, CD83, CD99L2, CDAN1, CDC14A, CDC20, CDC25C, CDC42BPA, CDC42EP2, CDC42EP4, CDC45, CDC6, CDCA2, CDCA3, CDCA4, CDCA5, CDCA8, CDCP1, CDH24, CDHR5, CDIP1, CDK14, CDK2AP1, CDK5R1, CDK8, CDKN1A, CDKN2A, CDKN2B, CDKN2C, CDKN2D, CEBPA, CECR2, CELSR1, CENPA, CENPB, CENPE, CENPF, CENPI, CENPK, CENPL, CENPM, CENPN, CENPO, CENPU, CEP19, CEP250, CEP290, CEP55, CEP68, CERS5, CERS6, CFAP251, CFAP43, CFAP53, CFAP68, CFAP69, CFAP91, CFAP92, CFB, CFLAR, CGRRF1, CHD1, CHLSN, CHMP6, CHORDC1, CHPF, CHPF2, CHRNA10, CHRNA2, CHST11, CHST12, CHST15, CIB2, CILP2, CIP2A, CIT, CITED2, CKB, CLCN7, CLDN12, CLDN15, CLDN23, CLDN4, CLEC7A, CLIP1, CLIP2, CLIP3, CLN6, CLSPN, CLSTN1, CLTCL1, CLU, CLUL1, CLYBL, CMBL, CMIP, CMPK1, CMTM4, CNBP, CNIH1, COBL, COG8, COL16A1, COL1A1, COL26A1, COL3A1, COL5A1, COL5A2, COL6A2, COL7A1, COL9A2, COL9A3, COLEC12, COMMD7, COMTD1, COPE, COQ2, CPLANE1, CPM, CPNE2, CPNE7, CPSF4, CPT1C, CPT2, CPTP, CRABP2, CRACD, CRACR2B, CRAMP1, CRB3, CRBN, CREB1, CREM, CRMP1, CRY1, CRYAB, CRYBG2, CRYL1, CRYM, CRYZ, CRYZL1, CSMD1, CSNK1A1L, CSPP1, CSTA, CTIF, CTNNBIP1, CTSB, CTSH, CTSO, CTXN1, CUBN, CWC22, CWH43, CYC1, CYP11A1, CYP2C9, CYP2J2, CYP2S1, CYP2U1, CYP2W1, CYP39A1, CYP4F3, D2HGDH, DACT3, DAGLB, DALRD3, DAP, DAPK1, DBF4B, DBNDD1, DBT, DCAF10, DCAF17, DCAKD, DCBLD1, DCBLD2, DCLRE1A, DCLRE1B, DCST1, DCST2, DCTN4, DCTN6, DDAH2, DDIT4, DDN, DDTL, DDX20, DDX31, DEFB132, DENND11, DENND1B, DENND1C, DENND5B, DEPDC1, DEPDC1B, DEPTOR, DGAT2, DGCR2, DGCR6, DGCR6L, DGKE, DGKH, DHRS2, DHRS7, DHTKD1, DHX32, DHX34, DHX58, DIAPH1, DIAPH3, DICER1, DIO1, DIO3, DIP2A, DIPK1A, DIRAS1, DIXDC1, DKC1, DLEC1, DLG2, DLG4, DLGAP5, DLL1, DMBX1, DMGDH, DNA2, DNAAF3, DNAAF8, DNAH1, DNAH17, DNAH2, DNAH8, DNAJA1, DNAJB1, DNAJB4, DNAJC11, DNAJC18, DNAJC25, DNAJC5, DNAJC7, DNAL4, DNASE1L1, DNHD1, DNLZ, DNM3, DNMT3A, DOCK1, DOCK11, DOK3, DOK4, DPF1, DPP4, DRAM1, DRC2, DRICH1, DRP2, DSC1, DSC2, DSC3, DSE, DSEL, DSG1, DSN1, DTL, DTNA, DUSP1, DUSP2, DUSP3, DUSP4, DUSP5, DUSP6, DYM, DYNC2I2, DYNLT1, DYNLT2B, DYNLT4, E2F1, E2F2, E2F5, E2F7, E2F8, EAF2, EBF3, ECD, ECHDC3, EDN2, EEA1, EEF2K, EEFSEC, EEPD1, EFCAB7, EFNA5, EFNB3, EFR3A, EFR3B, EGF, EGLN3, EHF, EID1, EIF2D, EIF3E, EIF4EBP2, EIF5, EIF6, ELAVL1, ELF4, ELF5, ELFN1, ELFN2, ELL2, ELOVL5, ELOVL7, EME1, EML1, EML2, EML3, EML6, EMP1, EN2, ENC1, ENDOG, ENDOU, ENDOV, ENGASE, ENO3, ENOX1, ENPP1, ENTPD3, ENTPD5, EPB41L4B, EPHA3, EPHA8, EPHB2, EPHB6, EPM2A, ERBIN, ERCC6L, ERN1, ERRFI1, ERV3-1, ESCO2, ESPL1, ESPN, ETFBKMT, ETV1, EVI5, EVI5L, EXD3, EXO1, EXOC2, EXOC6, EXOC8, EXOSC6, EXOSC7, FA2H, FAAP100, FAAP20, FADD, FADS1, FADS2, FAM110A, FAM111B, FAM114A1, FAM117B, FAM120AOS, FAM162A, FAM171A1, FAM171A2, FAM219A, FAM222A, FAM234A, FAM234B, FAM53B, FAN1, FANCI, FARP1, FASTK, FAXDC2, FBN1, FBRSL1, FBXL15, FBXL18, FBXL22, FBXL5, FBXL6, FBXO10, FBXO32, FBXO34, FBXO36, FBXO38, FBXW10B, FBXW5, FBXW8, FCGR2A, FCHSD1, FDXACB1, FEN1, FERMT1, FERMT3, FGFBP3, FGFR2, FH, FHDC1, FHIP2A, FHL3, FKBP10, FKBP4, FKBP5, FKBP9, FLNA, FLNC, FLVCR2, FLYWCH1, FMO5, FN1, FNDC10, FNIP1, FOLH1, FOS, FOXA1, FOXM1, FOXO3, FOXP1, FRMD8, FRMPD2, FRS3, FRY, FUCA1, FUT3, FUT4, FUZ, FXR1, FYRD1, FZD4, FZD5, G6PD, GAB1, GABRA3, GABRE, GADD45B, GADD45G, GAL3ST4, GALNT10, GALNT18, GALNT7, GAN, GANC, GAREM2, GARNL3, GAS2L3, GAS6, GATA2, GATD3, GCG, GCH1, GCLM, GCNT1, GDAP1, GDF15, GDF9, GDNF, GDPD1, GDPD5, GEMIN4, GFM1, GFPT2, GGN, GHDC, GHR, GID8, GIGYF1, GINS1, GINS2, GINS4, GIPC1, GIT1, GJC1, GJD3, GKAP1, GLCE, GLI3, GLI4, GLMN, GLRX, GLTPD2, GLUD1, GLUD2, GNB3, GNG4, GNG5, GNG7, GNL3, GNPTAB, GORASP1, GPATCH1, GPD2, GPER1, GPNMB, GPR146, GPR155, GPR157, GPR158, GPR160, GPR179, GPR35, GPR37, GPR75, GPRASP1, GPRASP3, GPRIN1, GPSM2, GPT, GRAMD1C, GREB1, GREB1L, GRHL1, GRHL3, GRIN3A, GRIN3B, GRK1, GRK4, GRPR, GSDMB, GSKIP, GTF2E1, GTF2I, GTF3C3, GTF3C6, GTPBP10, GTSE1, GYS1, H1-10, H1-2, H2AC11, H2AC17, H2AC25, H2AC6, H2AX, H2BC11, H2BC12, H2BC15, H2BC18, H2BC21, H2BC5, H3-3B, H3-5, H3C10, H3C4, H3C6, H4C5, H4C8, H6PD, HACL1, HADH, HAPSTR1, HAS3, HASPIN, HAUS8, HDGFL2, HDGFL3, HDHD3, HEBP2, HECA, HECTD4, HEG1, HERC3, HERC5, HES4, HES6, HEY1, HFE, HGD, HGSNAT, HIBCH, HIKESHI, HIVEP1, HIVEP3, HJURP, HLA-DMA, HLA-DMB, HMGB2, HMGB3, HMGCS2, HMMR, HNRNPH3, HNRNPUL2, HOGA1, HOMEZ, HOXA1, HOXA5, HOXB13, HOXC13, HOXC9, HPCAL1, HPCAL4, HPGD, HPRT1, HPS3, HPX, HRC, HRNR, HROB, HSD11B1L, HSD11B2, HSD17B1, HSP90AA1, HSP90AB1, HSPA12A, HSPA1B, HSPA1L, HSPA4L, HSPA6, HSPA8, HSPA9, HSPB1, HSPB8, HSPD1, HSPE1, HSPH1, HYAL3, ICA1, ICOSLG, IDE, IDH2, IDH3G, IER3, IFFO2, IFI30, IFITM10, IFNAR2, IFT172, IFT46, IFT57, IGF1, IGFBP2, IGFBP3, IGFLR1, IGSF9B, IKZF3, IKZF4, IL17RA, IL17RD, IL1RAPL1, IL1RN, IL2RB, IL36RN, IL6R, ILKAP, IMPA2, IMPG1, INCENP, INHBB, INKA2, INPP4A, INPP5D, INPPL1, INSIG1, INSR, INTS12, INTS5, INTS6, INTS8, IPMK, IQCN, IQGAP3, IQSEC1, IQSEC2, IRF2BP1, IRF2BP2, IRF2BPL, IRGQ, IRS1, IRS2, IRX2, IRX4, ITGA10, ITGA6, ITPR1, ITPR2, ITPR3, ITPRID2, JAG1, JAG2, JAK2, JAKMIP1, JAZF1, JDP2, JMJD1C, JMY, JOSD2, JPT1, JUN, JUND, KALRN, KANK1, KANK3, KAT2A, KAT5, KAT6B, KATNBL1, KAZALD1, KAZN, KBTBD11, KCMF1, KCND1, KCND2, KCND3, KCNG1, KCNH6, KCNIP4, KCNJ11, KCNK1, KCNN2, KCNRG, KCNU1, KCTD11, KCTD15, KCTD6, KDM4B, KDM5A, KDM6A, KDM6B, KDSR, KHDC1, KHDRBS3, KIAA0513, KIAA1549, KIAA1958, KIF11, KIF13A, KIF14, KIF18A, KIF18B, KIF20A, KIF21A, KIF23, KIF24, KIF2C, KIF4A, KIF4B, KIF5C, KIFC1, KITLG, KLB, KLC1, KLF11, KLF2, KLF3, KLF4, KLF5, KLHDC9, KLHL1, KLHL13, KLHL21, KLHL22, KLHL26, KLHL29, KLHL42, KLHL5, KLK2, KLK3, KLK4, KMT2A, KMT2E, KNDC1, KNL1, KPNA2, KRABD3, KRABD5, KRCC1, KREMEN1, KREMEN2, KRT80, L3HYPDH, L3MBTL3, LAMA3, LAMA5, LAMB3, LARGE1, LASP1, LAT2, LCMT2, LDLR, LDLRAP1, LEF1, LEMD2, LENG9, LEPR, LFNG, LHPP, LIME1, LIN37, LIPH, LLGL1, LMAN2L, LMF1, LMNA, LMNB1, LMNB2, LMTK1, LNX2, LOC728743, LOXL2, LPIN2, LPL, LRBA, LRIG3, LRP11, LRP2BP, LRP3, LRP5, LRP8, LRR1, LRRC26, LRRC31, LRRC49, LRRC61, LRRC7, LSMEM1, LSS, LTB4R, LTB4R2, LTBP1, LTBP2, LYPLAL1, LYST, MAB21L3, MACIR, MACROD1, MACROH2A2, MAD1L1, MAD2L1, MAEA, MAFB, MAFF, MAFK, MAGED1, MALT1, MAML1, MAN1A1, MAN2C1, MANEAL, MAOA, MAP2K2, MAP3K11, MAP3K20, MAP3K3, MAP3K5, MAP3K7, MAP4K1, MAP4K2, MAP4K3, MAP7, MAP7D1, MAPK11, MAPK13, MAPK8, MAPK9, MAPRE3, MARCKSL1, MARK1, MASTL, MAT2A, MB, MBP, MBTPS1, MC1R, MCM10, MCM3, MCM4, MCOLN1, MCRIP2, MCTP1, MCTP2, MDC1, MDM2, ME2, MEAF6, MED12, MED15, MED20, MELK, MELTF, MERTK, METRN, METTL1, METTL14, METTL21A, MFSD6, MGAT1, MGAT5, MGMT, MIA3, MIB2, MICAL1, MICAL2, MICU2, MICU3, MID1, MID2, MIEF2, MIF4GD, MIPOL1, MISO1, MIX23, MKI67, MKLN1, MLH3, MLLT10, MLYCD, MMD, MME, MMP15, MNT, MNX1, MOCOS, MOCS2, MORC4, MORN1, MOV10L1, MPC1, MPIG6B, MPP7, MRAS, MRPL1, MRPL18, MRPL45, MRPL58, MRPL9, MRPS35, MSH4, MSL2, MSRA, MSRB1, MSRB3, MST1, MSX1, MSX2, MT1G, MT1X, MT2A, MTA1, MTA3, MTARC2, MTCL2, MTFR2, MTHFD1L, MTIF2, MTSS2, MUC4, MVK, MVP, MXD1, MXD3, MXD4, MXRA7, MYBL1, MYBL2, MYBPC1, MYC, MYCBP2, MYEF2, MYH11, MYH9, MYL12A, MYNN, MYO15B, MYO1D, MYO1E, MYO5C, MYO6, MYO7A, MYORG, MYPOP, MYRIP, MYT1, MZF1, N4BP1, N4BP2, N4BP2L1, NAA16, NAA20, NAALAD2, NACC1, NALF2, NAP1L1, NAPB, NATD1, NAV1, NBEA, NBN, NCAM2, NCAPG, NCAPG2, NCK2, NCLN, NCOA5, NCOR1, NCS1, NDC80, NDUFAF6, NDUFV2, NECTIN2, NEDD4L, NEDD9, NEFL, NEIL2, NEIL3, NEK2, NEK3, NEK6, NEMF, NEMP2, NET1, NETO1, NETO2, NEU1, NEURL1B, NFAT5, NFE2L2, NFKB1, NFKBIA, NFKBID, NFKBIZ, NFXL1, NFYA, NHEJ1, NHERF2, NHSL1, NHSL3, NIBAN1, NIBAN2, NIN, NIPAL2, NIPAL3, NIPSNAP2, NKD2, NKX3-1, NLGN1, NLGN3, NLRC5, NME1, NMRK1, NNAT, NOB1, NOS3, NOTCH1, NOTCH2, NOTCH3, NOXA1, NOXO1, NPAS2, NPC1L1, NPLOC4, NPTXR, NQO2, NR1D1, NR1D2, NR2F2, NR3C2, NR6A1, NRGN, NSA2, NT5DC2, NTN5, NUBP2, NUDC, NUDT11, NUDT17, NUDT18, NUDT4, NUDT9, NUF2, NUP210, NUP210L, NUP93, NUSAP1, NVL, NXT2, OAS3, OBSCN, OCLN, ODAD3, OGDH, OGT, OIP5, OLFM2, OMA1, OPHN1, OPLAH, ORAI1, ORAI2, ORAI3, ORC1, ORC6, OSBPL8, OSGIN1, OSGIN2, OTUB2, OTUD1, OTUD4, OTULINL, OVOL1, OVOL2, OXLD1, P2RX4, P4HA2, PAAF1, PABPN1, PACS1, PACS2, PACSIN3, PADI2, PAK1, PALLD, PALM, PALMD, PALS1, PAM, PAN3, PANX2, PAPLN, PAQR4, PAQR6, PARD3, PARP10, PARP12, PARP3, PARP8, PARP9, PARVB, PASK, PATJ, PATZ1, PAX1, PAXIP1, PBK, PBX3, PCBD1, PCDH1, PCDH12, PCDHGA5, PCDHGB3, PCDHGC3, PCGF6, PCLAF, PCNX4, PCOLCE, PCSK1N, PCSK6, PCYT2, PDE10A, PDE9A, PDGFA, PDGFB, PDIK1L, PDS5B, PDXK, PDXP, PDZK1IP1, PEG3, PEPD, PEX16, PFAS, PFKL, PFKP, PGF, PGGHG, PGLS, PGM1, PGM2L1, PGM3, PHACTR2, PHACTR4, PHC1, PHC2, PHF14, PHF2, PHF20, PHF20L1, PHF21A, PHF3, PHF8, PHLPP2, PI4K2B, PIF1, PIGH, PIGL, PIGO, PIGQ, PIK3AP1, PIK3CA, PIK3CD, PIK3R1, PILRA, PIM1, PIM2, PIMREG, PIN1, PIP4P2, PIP5K1C, PITPNC1, PITPNM2, PITPNM3, PITX1, PKD2, PKDCC, PKMYT1, PKN1, PKNOX2, PKP1, PLA1A, PLA2G2A, PLA2G6, PLAAT3, PLCB4, PLCD3, PLCD4, PLCH2, PLD1, PLD6, PLEKHA7, PLEKHB1, PLEKHG3, PLEKHG4, PLEKHJ1, PLEKHM2, PLEKHO1, PLK1, PLK2, PLLP, PLPP3, PLPP6, PLXND1, PMM1, PMS2, PNP, PNPLA7, POC1A, PODXL, POGLUT1, POGLUT3, POLA2, POLN, POLQ, POLR1D, POLR2M, POLR3G, POR, POT1, POU2AF3, POU2F2, POU5F1B, PPFIA2, PPFIA4, PPFIBP2, PPID, PPL, PPM1G, PPM1H, PPM1K, PPP1R14C, PPP1R16A, PPP1R26, PPP1R2B, PPP1R35, PPP1R37, PPP1R3D, PPP1R3F, PPP2R2A, PPP3CA, PPP3CB, PPP4R3A, PRAC1, PRAG1, PRAME, PRC1, PRELID3A, PRICKLE4, PRKACA, PRKACB, PRKAG2, PRKD1, PRKG2, PRKX, PROCR, PRPH, PRR7, PRRT2, PRSS53, PRSS8, PRUNE2, PRXL2A, PSD, PSD4, PSKH1, PSMC3IP, PSMD10, PSRC1, PTAFR, PTBP2, PTCD2, PTCH1, PTCH2, PTCHD4, PTEN, PTGR2, PTPN11, PTPN13, PTPN3, PTPN9, PTPRG, PTPRK, PTPRR, PUDP, PURA, PUS10, PVRIG, PXN, PYGB, PYGM, PYGO1, QKI, QSER1, QTGAL, R3HDM4, RAB11FIP4, RAB12, RAB27B, RAB36, RAB39B, RAB3GAP1, RAB43, RAB5IF, RAB6C, RABL6, RACGAP1, RAD51, RAD51AP1, RAD54L, RAG1, RANBP3L, RAP1GAP, RAP1GAP2, RAPGEF1, RAPGEF2, RAPGEF3, RAPGEF5, RAPGEF6, RASAL1, RASD1, RASGRF2, RASSF1, RASSF3, RASSF7, RASSF8, RBBP8NL, RBFOX3, RBM41, RBM44, RBPMS, RBPMS2, RCAN1, RDH10, RDH11, RDM1, RECK, REEP3, REEP4, REEP5, REEP6, RELL1, RELT, REM2, REPS2, RERE, RESF1, REXO1, REXO2, RFC5, RFFL, RFLNB, RFPL2, RFX3, RGL4, RGMB, RGS10, RGS16, RGS9BP, RHBDD2, RHOD, RHOU, RHPN1, RIBC1, RIMS1, RIN1, RING1, RIOK3, RIPOR1, RIPOR2, RIT1, RMDN2, RMI2, RNASE4, RNASET2, RNF112, RNF123, RNF125, RNF144A, RNF144B, RNF146, RNF157, RNF19A, RNF207, RNF24, RNF26, RNF32, RNF34, RNF39, RNF43, RNF6, RNPEPL1, ROBO3, ROCK1, ROR1, RORC, RP2, RPF2, RPL10L, RPL39, RPP40, RPS27L, RPS6KA2, RPS6KA6, RPUSD3, RRAGB, RRM2, RRS1, RTKN2, RTL6, RTN4, RTN4R, RTN4RL1, RUFY3, RUMY1, RUMY2, RUMY4, RUSC2, RWDD2A, RWDD2B, S100P, S100PBP, S1PR2, S1PR3, SAC3D1, SACK1D, SACK1H, SAMD10, SAMD12, SAMD13, SAMD14, SAP30, SAPCD2, SAXO4, SBK1, SC5D, SCAMP5, SCAND1, SCARA3, SCD5, SCIN, SCMH1, SCML1, SCN1B, SCNN1G, SCUBE1, SDC1, SDC3, SDCBP, SDCCAG8, SDHAF1, SDHAF4, SEC11C, SECISBP2L, SECTM1, SELENOP, SELPLG, SEMA3C, SEMA4B, SEMA4C, SEMA6C, SEMA7A, SENP6, SEPTIN1, SEPTIN10, SEPTIN11, SEPTIN8, SEPTIN9, SERHL2, SERINC4, SERPINI1, SESN3, SETBP1, SETD6, SETDB2, SEZ6, SFN, SFT2D3, SFTPA2, SGK2, SGO1, SGO2, SGPP1, SGSM1, SGTB, SH2B2, SH3D19, SH3GL1, SH3PXD2B, SH3RF1, SH3RF3, SHC2, SHCBP1, SHLD2, SHOX2, SHROOM2, SIAH1, SIDT2, SIK1, SIMC1, SIPA1L2, SKA1, SKA3, SKAP2, SKIC3, SKIL, SLC10A1, SLC10A3, SLC11A2, SLC12A2, SLC12A4, SLC13A3, SLC16A1, SLC16A3, SLC16A7, SLC16A9, SLC17A5, SLC1A1, SLC20A2, SLC22A10, SLC22A15, SLC22A23, SLC23A2, SLC24A1, SLC25A10, SLC25A18, SLC25A24, SLC25A27, SLC25A29, SLC25A30, SLC25A40, SLC25A42, SLC26A1, SLC27A1, SLC29A4, SLC30A1, SLC30A10, SLC30A4, SLC30A9, SLC33A2, SLC35E2B, SLC38A10, SLC38A2, SLC38A3, SLC38A9, SLC39A1, SLC39A6, SLC44A4, SLC4A7, SLC51A, SLC52A2, SLC5A10, SLC5A3, SLC66A2, SLC66A3, SLC67A2, SLC68A1, SLC6A13, SLC6A20, SLC7A1, SLC7A2, SLC8A2, SLC9A5, SLC9B2, SLFN5, SLITRK3, SLITRK6, SLPI, SMAD1, SMAD7, SMAGP, SMC5, SMCHD1, SMIM14, SMIM5, SMOX, SMPD2, SMPD3, SMPDL3A, SMS, SMTN, SMURF2, SMYD3, SNAI2, SNAP23, SNAPC4, SNED1, SNN, SNORC, SNRK, SNUPN, SNX10, SNX24, SNX25, SNX3, SNX7, SNX8, SOCS2, SORBS1, SORL1, SORT1, SOX11, SOX4, SOX8, SOX9, SP6, SPACDR, SPAG4, SPAG5, SPATA2L, SPATA33, SPC24, SPC25, SPDL1, SPDYA, SPIN2B, SPINDOC, SPIRE1, SPMIP4, SPON2, SPPL2B, SPR, SPRED3, SPRING1, SPRTN, SPRY1, SPSB2, SPTB, SPTBN4, SPTLC3, SPTSSA, SRC, SRD5A3, SREBF1, SREK1, SRR, SRRM3, SRSF8, SSB, SSBP2, SSH2, SSTR5, SSU72, ST13, ST14, ST3GAL1, ST3GAL3, ST3GAL5, ST6GAL1, ST7L, STAG3, STARD5, STARD9, STAT5B, STAT6, STC2, STEAP1, STEAP3, STIL, STIM2, STIP1, STK24, STK32C, STK39, STK40, STMN1, STON2, STRIP2, STS, STUM, STX19, STXBP1, STXBP5, SUCLG2, SUGT1, SUPT20H, SUSD2, SUSD4, SUSD6, SV2C, SYCP2, SYNGAP1, SYNM, SYNPO, SYS1, SYT4, SYT7, TAB1, TACC3, TACSTD2, TADA2A, TAF1B, TAF1D, TAF4B, TAGLN, TANC2, TANGO2, TAOK2, TAOK3, TAPBPL, TARBP1, TARP, TARS3, TAX1BP1, TBC1D10C, TBC1D16, TBC1D19, TBC1D20, TBC1D30, TBC1D4, TBC1D8, TBKBP1, TBL1XR1, TBX2, TBX3, TCAF1, TCF19, TCF4, TCIM, TCP1, TCP11L2, TDRKH, TEC, TECTA, TEDC2, TEKTIP1, TENT4A, TENT4B, TET1, TEX14, TEX19, TEX30, TFAP2E, TFF1, TFPI, TGFB3, TGFBR1, THBS2, THBS4, THEM6, THOP1, THRSP, THSD4, TICRR, TIGD5, TIMELESS, TIMM29, TIMP2, TIPE1, TK1, TLCD2, TLE2, TLE3, TLE6, TLK1, TLK2, TLL1, TLNRD1, TLR9, TM4SF1, TMC5, TMCC3, TMCO4, TMED8, TMEFF2, TMEM116, TMEM117, TMEM121B, TMEM126A, TMEM129, TMEM160, TMEM165, TMEM170A, TMEM170B, TMEM175, TMEM184B, TMEM187, TMEM192, TMEM216, TMEM238, TMEM25, TMEM250, TMEM33, TMEM38A, TMEM38B, TMEM42, TMEM45A, TMEM50B, TMEM59L, TMEM62, TMEM87A, TMEM97, TMPO, TMPPE, TMPRSS13, TMSB4X, TMX4, TNFAIP2, TNFRSF10D, TNFRSF12A, TNFSF10, TNFSF15, TNFSF9, TNNT2, TNRC18, TNS2, TNXB, TOB1, TOLLIP, TOM1, TOM1L1, TOM1L2, TOMM20, TONSL, TOP2A, TOR2A, TP53, TP53I13, TP53INP2, TPD52, TPM1, TPPP, TPT1, TPX2, TRADD, TRAF3, TRAIP, TRAK1, TRANK1, TRAPPC9, TRDMT1, TRERF1, TREX1, TRIB1, TRIM13, TRIM38, TRIM46, TRIM56, TRIM8, TRIOBP, TRIP6, TRMT112, TROAP, TRPM8, TRPV1, TRPV6, TSACC, TSC2, TSC22D3, TSC22D4, TSEN2, TSGA10, TSPAN1, TSPAN12, TSPAN3, TSPAN6, TSPO, TSPYL2, TSSK3, TSSK6, TST, TTC13, TTC21B, TTC23L, TTC28, TTC39B, TTC7A, TTK, TTLL1, TTLL11, TTLL3, TTLL6, TTYH3, TUBA1A, TUBA1B, TUBA1C, TUBA3D, TUBA4A, TUBB, TUBB3, TUBB4B, TUBGCP5, TUSC1, TUT7, TXK, TXNDC15, TXNIP, TYRP1, TYSND1, TYW3, UACA, UBALD2, UBE2C, UBE2D2, UBE2F, UBE2G2, UBE2L6, UBE2S, UBE2T, UBOX5, UBR1, UBR2, UBR5, UBTD1, UBXN8, UFSP1, UGDH, UGT2B10, UGT2B11, UGT2B15, UGT2B17, UHRF1, ULBP1, UNC119B, UNC13B, UNC13D, UNC5A, UNC93B1, UNKL, UQCC4, UROS, USF3, USP13, USP2, USP20, USP24, USP34, USP42, USP43, USP51, USP54, USP9Y, USPL1, UTRN, UVSSA, UXS1, VAMP5, VARS2, VASP, VAV2, VCL, VCPKMT, VEGFA, VEZF1, VLDLR, VMA12, VMA22, VOPP1, VPS13B, VRK1, VSIG10, VSIG10L, VWA1, VWA2, VWA5A, VWCE, WASF1, WDFY1, WDFY2, WDFY3, WDR35, WDR97, WDTC1, WEE1, WFIKKN1, WIPI1, WNK3, WNK4, WRAP53, WSB1, WTAP, WWC3, XXYLT1, YDJC, YPEL1, YWHAH, YY2, ZBED3, ZBTB10, ZBTB14, ZBTB16, ZBTB39, ZBTB42, ZBTB44, ZBTB7C, ZBTB8A, ZC3H12A, ZC3H3, ZC3H6, ZC3H7B, ZCCHC2, ZCCHC24, ZDBF2, ZDHHC11, ZDHHC14, ZDHHC23, ZDHHC9, ZFAND2A, ZFHX2, ZFHX3, ZFP1, ZFP36L2, ZFPM1, ZFX, ZFYVE28, ZFYVE9, ZG16B, ZGRF1, ZHX3, ZIC2, ZIC5, ZMIZ1, ZMYM3, ZMYND11, ZMYND15, ZNF101, ZNF135, ZNF18, ZNF208, ZNF217, ZNF227, ZNF23, ZNF235, ZNF236, ZNF239, ZNF248, ZNF25, ZNF280D, ZNF284, ZNF319, ZNF324, ZNF333, ZNF334, ZNF33A, ZNF33B, ZNF34, ZNF341, ZNF343, ZNF354A, ZNF367, ZNF382, ZNF396, ZNF398, ZNF404, ZNF416, ZNF430, ZNF44, ZNF467, ZNF485, ZNF492, ZNF493, ZNF497, ZNF501, ZNF502, ZNF524, ZNF532, ZNF547, ZNF552, ZNF559, ZNF564, ZNF579, ZNF586, ZNF596, ZNF606, ZNF613, ZNF615, ZNF623, ZNF627, ZNF652, ZNF672, ZNF674, ZNF689, ZNF692, ZNF7, ZNF710, ZNF721, ZNF724, ZNF74, ZNF76, ZNF764, ZNF771, ZNF772, ZNF777, ZNF782, ZNF821, ZNF827, ZNF879, ZNF883, ZNFX1, ZNHIT2, ZNRF3, ZPLD1, ZRANB1, ZSCAN12, ZSCAN18, ZWINT, ZYG11B
Column: oncotarget-10-1491-s002.xlsx-Sheet1-Unnamed_10
Caption: upregulated genes and 882 downregulated genes, were differentially expressed by TSPX-overexpression (Figure 4A and **Supplementary Table 1**)

Genes (95): ABLIM3, ACP3, ACSL1, ADAM7, ADAMTS1, ADRA2A, AIDA, AIFM2, AMH, ANG, ANTXR1, ARTN, ASF1B, BBS4, BDKRB2, CABP4, CARD9, CCDC92, CFAP69, CRYM, CYP2S1, DCBLD2, DHRS2, DNAJC6, DRC2, DUSP4, EGF, EPM2A, EVI5L, EXD3, FGFR2, FN1, FUT3, GPR157, GRIN3A, GTSE1, H2AC15, H2BC15, H3C10, HECTD4, IGF1, IRGQ, IRS1, KCNIP3, KCNQ1, KIF2C, KLF4, KLK2, KLK4, LARGE1, LTB4R, LTB4R2, LYST, MAP4K1, MELTF, MSH4, MYO15B, MYO1D, NALF2, NATD1, NEURL1B, OAS3, PRRT2, PTPRCAP, RAPGEF3, RELL1, RNASE4, RTN4RL1, SAC3D1, SEMA6C, SESN3, SHC2, SHC3, SLC2A13, SLITRK3, SMIM14, SPMIP4, SPRY1, ST3GAL3, SV2C, SYNPO, SYT4, TACC3, TFPI, TMEM229B, TOM1L2, TRERF1, TUBB3, UBTD1, UCN, UST, WWC3, ZNF485, ZNF821, ZPLD1
Column: oncotarget-10-1491-s003.xlsx-Sheet1-Unnamed_4
Caption: the CAD in TSPX was not required for the changes (Figure 4A, 4B, and **Supplementary Table 2**)

Genes (89): ACOX2, ADA2, ADCY10, ADORA2A, ANGPT2, AQP1, ASNS, BTG2, C19orf18, CATSPERB, CCDC146, CCNP, CDHR5, CEBPB, CEMIP2, CFAP43, CFAP53, CHRNA2, CILP2, CNNM2, CPNE7, CRABP2, CUBN, CYP2E1, DPH6, DRP2, EMG1, EPHA8, ERV3-1, FGF13, GABRA3, GPNMB, H2BC18, IER5, IFI30, INPP5D, IQCN, ITGA1, KCND1, MC1R, MIOS, MUC20, N4BP2L1, NLGN3, NLRC5, NOS3, NPC1L1, NUP210L, OGFOD3, PABPC1L, PHOSPHO2, PILRA, POGLUT3, POLH, PSAT1, PTAFR, PTCH2, PTCHD4, PYGM, RAB39B, RBM15, RIN1, RNF39, RPL22L1, RRM2B, SAMD14, SERINC4, SGK2, SLC6A9, SMUG1, SPOCK2, TBX19, TECTA, TIGAR, TMC5, TNFRSF10D, TNNT2, TNXB, TRIB3, TSEN15, TYRP1, UBOX5, UCP3, VAMP5, VPREB3, VWCE, WNK4, YY2, ZNF165
Column: oncotarget-10-1491-s003.xlsx-Sheet1-Unnamed_10
Caption: the CAD in TSPX was not required for the changes (Figure 4A, 4B, and **Supplementary Table 2**)

Genes (523): ABCA1, ABCG1, ABHD14B, ABTB2, ACAP3, ACBD7, ACER2, ACSL4, ADARB2, ADAT2, ADGRB2, ADM2, AFF1, AHNAK, AK3, ALKBH2, ALPK3, ANK1, ANK2, ANKRD12, ANKRD13B, ANKRD30BL, ANKRD39, APLP1, APOBEC3F, ARHGAP26, ARHGAP33, ARID5A, ARMC6, ARMCX4, ARRB1, ASB13, ASIC1, ASPHD2, ATG4A, ATP2A1, B9D1, BAG3, BAX, BBC3, BCAT1, BCHE, BCL11B, BEST1, BHLHA15, BMP5, BOP1, BTG3, C1QTNF6, C3orf18, C3orf62, CA5B, CALCOCO1, CAPN2, CARS1, CASP8, CATSPERG, CCDC171, CCDC61, CCDC62, CCNB3, CD151, CDCA7, CDH1, CDIN1, CDK10, CDKN1A, CEL, CEMIP, CEP68, CERK, CES2, CFAP20DC, CFAP221, CFAP97, CFL2, CGREF1, CHAC1, CHCHD4, CHCHD6, CLCC1, CMTM1, CMTM7, CNDP2, CNTN2, COL11A2, COLQ, COQ9, CPEB2, CRAT, CREB5, CREBRF, CRYAB, CTH, CTSC, CTSK, CUTC, CYP4F11, CYRIA, DBN1, DDB2, DEMA1, DHRS3, DIPK1B, DLG4, DMPK, DMWD, DNAAF11, DNAH1, DNAH10, DNAJA3, DNAJB6, DNAJC19, DORIP1, DRD4, DSP, DUSP10, DUSP19, DUSP9, EEF1AKMT3, EFCAB13, EFCC1, EFNA3, EHHADH, EIF4EBP1, ELAC1, ELAPOR1, ELF3, ELK3, ELL, EME2, EMID1, EMILIN1, ENG, EOLA2, EPHA10, ERBB3, EVA1B, EXOC6, EXOSC8, EXPH5, FAAH, FAM120C, FAM124A, FAM169A, FAM216A, FAM222A, FANCF, FANCL, FAS, FBXL4, FBXL8, FBXO32, FBXW7, FDXR, FER1L5, FERMT3, FGD6, FGF21, FGFR1, FKBP5, FOXD4, FSIP1, FSTL3, FTCDNL1, FUBP1, FZD3, GALNT7, GAREM2, GCAT, GDNF, GLB1L2, GLYCTK, GNAT2, GNB4, GNS, GON7, GPR135, GPR63, GPRIN2, GPT2, GPX8, GRB14, GRHL3, GRIN1, GRIN2C, GTF2H3, GTPBP2, GUCY1A1, HAGHL, HARS2, HELZ2, HEXIM1, HHIPL2, HLF, HMGCS2, HNRNPC, HOXB9, HOXC4, HRH1, HSF4, HSH2D, HSPA13, HSPA14, HSPA4L, HSPB8, HTR2C, IDI1, IDI2, IDUA, IFI44, IGSF9, IKBKE, INPP4B, IRF1, IRF6, ISX, KANK3, KBTBD11, KCNG3, KCNK5, KDM8, KLHL17, KLHL24, LDLRAD3, LENG9, LGALS4, LIF, LIMK2, LIN7B, LMO4, LOXL2, LRRC14, LRRC26, LRRC39, LRRC45, LYNX1, LYSMD2, MAP2K6, MAP3K8, MAP6D1, MAP7D3, MAPK12, MAPK8IP2, MBOAT7, MCC, MCRIP2, MDM2, MED22, MET, METAP1D, METRNL, MICA, MICU1, MID1IP1, MMP11, MOCOS, MPG, MRPS2, MTAP, MTG1, MTHFD2, MUS81, MXRA8, MYH7B, MYLIP, MYO15A, NANOS1, NAP1L3, NARS2, NBEAL2, NBPF10, NCOA7, NEB, NEMP2, NEU3, NFKBIZ, NIBAN1, NINJ1, NIT2, NKAIN3, NLGN2, NME3, NME5, NOD1, NOP16, NOTCH1, NPR2, NRP1, NT5C, NTHL1, NUDT12, NWD1, NXPE3, ODAD4, OGDHL, OSBPL7, OSER1, OXNAD1, P3H2, PCDHB5, PCDHB6, PCDHB7, PCDHB8, PCDHGA8, PCK2, PCSK4, PDCD11, PDPR, PET117, PEX10, PEX11G, PGBD4, PHF13, PHLDA3, PIK3IP1, PIK3R3, PIM1, PINK1, PKD1, PLEKHN1, PLEKHS1, PLS1, PMAIP1, PMEPA1, POGLUT2, POP1, POPDC1, PPCDC, PPM1D, PPM1E, PPP1R15A, PPP1R1B, PRDM1, PRELID3A, PRKAR1B, PRKCA, PROS1, PRPF40B, PSPH, PTGES2, PTP4A3, PTPRM, PTPRU, PUSL1, RAB17, RAB26, RABGGTB, RAD51D, RARB, RB1CC1, RCN1, RECQL5, RELN, RFT1, RGS19, RIGI, RIMS4, RINL, RMI1, RMND1, RNF103, RNF166, RNF170, RNF19B, RNF41, ROR1, RORA, RORB, RPL36A, RPP25L, RPS27L, RPS6KL1, RSPH1, RSPH3, RUNX2, SACK1F, SAP25, SAT1, SEC61A2, SEMA3B, SEMA3F, SENP8, SERPIND1, SERTAD1, SERTAD3, SFR1, SFXN2, SH3BGRL2, SIX5, SLC15A2, SLC16A9, SLC18B1, SLC19A1, SLC1A4, SLC1A5, SLC22A31, SLC23A3, SLC29A2, SLC2A12, SLC31A1, SLC35G1, SLC39A11, SLC43A1, SLC45A3, SLC48A1, SLC4A5, SLC6A16, SLC7A1, SLC7A11, SLC9D1, SMAD9, SMYD2, SNTB2, SNX24, SPATA18, SPATC1, SPEF2, SPRN, SRBD1, ST3GAL4, STAB1, STAMBPL1, STK32C, SVIL, SYCE2, SYTL1, SYTL2, TACC1, TAFA4, TAGLN, TAMALIN, TBX15, TCP11L2, TDRD1, TEAD3, TELO2, TERT, THNSL1, THSD4, TLCD1, TMEM107, TMEM131L, TMEM150A, TMEM154, TMEM177, TMEM182, TMEM217, TMEM234, TMEM267, TMEM52, TMEM63B, TMEM81, TMEM88, TMEM8B, TMOD4, TMTC4, TNFAIP3, TNS3, TP53I3, TPD52L1, TPP1, TRAK2, TRIM45, TRIM68, TRIP10, TRMT2B, TRPS1, TRPT1, TTC12, TTLL1, TTYH1, TUBA3E, TUBE1, TXNRD3, UGT2B4, UNC13D, VGF, VN1R1, VPS11, VSTM2L, WBP2, WDR25, WDR4, WDR6, WDR76, WDR90, WNT10B, XBP1, YEATS4, YPEL2, YPEL3, ZBED3, ZBED8, ZC2HC1A, ZDHHC20, ZDHHC24, ZFP36, ZMAT3, ZNF169, ZNF19, ZNF251, ZNF362, ZNF451, ZNF461, ZNF470, ZNF518A, ZNF519, ZNF540, ZNF554, ZNF555, ZNF580, ZNF611, ZNF620, ZNF761, ZNF773, ZNF783, ZNF79, ZNF8, ZNF823, ZNF844, ZNF845, ZNRD2
Column: oncotarget-10-1491-s003.xlsx-Sheet1-Unnamed_17
Caption: the CAD in TSPX was not required for the changes (Figure 4A, 4B, and **Supplementary Table 2**)

Paper: PMC6407674 (part 2 of 2)
